Gene lists read by software from the paper's tables and supplementary files (Rummagene). Names were converted to human gene symbols, whatever the organism studied; row order is not kept.

Genes (23): MICAL3 CD180 TNFRSF17 MS4A1 BACH2 CD19 AKNA PNOC GNG7 CLEC9A SPIB TCL1A CR2 HLA-DOB ARHGAP25 CLEC17A FCRL2 CCL21 BLK CD27 CD38 ADAM28 CD79B
Column: Table2.XLSX-Sheet1-Activated_B_cellna
Caption: Click here for additional data file

Genes (25): CCL5 BRIP1 CCL20 PSAT1 RGS1 EXO1 BIRC3 ITK TRAT1 CCR7 SELL CCL4 IARS1 AIM2 KIF11 KNTC1 DUSP2 ETS1 PRC1 EXOC6 CCNB1 NUF2 RTKN2 ESCO2 SAMSN1
Column: Table2.XLSX-Sheet1-Activated_CD4_T_cellna
Caption: Click here for additional data file

Genes (26): CD69 CD3E LCK MPZL1 CD37 PIK3IP1 AHSA1 CD3D GZMH TIMM13 GZMA GNLY ZAP70 IL2RB GEMIN6 PTRH2 GZMK GPT2 CETN3 CD8A C1GALT1C1 ADRM1 CSE1L NKG7 CD3G CCT6B
Column: Table2.XLSX-Sheet1-Activated_CD8_T_cellna
Caption: Click here for additional data file

Genes (35): SLC25A37 SPCS3 BCL2L1 ACTR3 CD207 CD302 ATP5F1B TNFRSF6B XPO6 TNFSF14 CCNA1 VNN2 TREML4 CCL3L3 CEACAM8 ATP5MG SLA TREML1 ATP6V1A TREM1 C1QC SLAMF9 ABCD1 RAB1A SNURF CAPG SIGLEC5 SRA1 UBD C1QB RHOA NOS2 TNFAIP2 CLEC4C HLA-DQA2
Column: Table2.XLSX-Sheet1-Activated_dendritic_cellna
Caption: Click here for additional data file

Genes (37): ELMOD3 CLIC2 HEY1 HS2ST1 NAA16 CDH3 HDC GATA2 MYL6B SMCO4 CSNK2A2 METTL21A FST HS3ST1 CDHR1 CYP27B1 GPR137B CSTB ABAT MLST8 TOGARAM2 GMPR DYNLL1 CTSD CREB3L4 COX7A2L C5orf15 KRT86 CSTA ENTPD5 CSF1 HOXA1 BCL11B EIF3M HDGFL2 DCAF12 CTPS1
Column: Table2.XLSX-Sheet1-CD56bright_natural_killer_cellna
Caption: Click here for additional data file

Genes (16): PSMC4 KIR2DS1 DYRK2 UPP1 IL21R HLA-E NOTCH3 GPRC5C AKR7A3 KIR2DS2 CYP27A1 RPL37A DDX55 KIR2DS5 PORCN GRIN1
Column: Table2.XLSX-Sheet1-CD56dim_natural_killer_cellna
Caption: Click here for additional data file

Genes (16): NR4A3 IRAG2 GPR183 DAPK2 ADGRE3 PKD2L2 GIPR GPR65 FOSB P2RY14 DACH1 RRP12 PDE6C DEPDC5 ST3GAL6 IL5RA
Column: Table2.XLSX-Sheet1-Eosinophilna
Caption: Click here for additional data file

Genes (30): MINPP1 KLHL7 MFAP3L CD209 CCL18 LCORL RPS9 LAMC1 FABP1 RPS7 LMNB1 CARD8 MPL FABP5 FADD BTN3A2 LGALS1 KLRF1 CCL13 DBNL RPS24 KRT80 CDK5 IL10RB CD33 AQP9 C1orf54 ACP5 CD36 MAPK7
Column: Table2.XLSX-Sheet1-Gamma_delta_T_cellna
Caption: Click here for additional data file

Genes (18): FCRL1 FCRL5 CD22 HLA-DQA1 RUBCN NCF1 FCRL3 FCRLA HVCN1 SP100 ZCCHC2 TAGAP P2RY10 NIBAN3 TXNIP STAP1 HDAC9 CYBB
Column: Table2.XLSX-Sheet1-Immature_B_cellna
Caption: Click here for additional data file

Genes (23): RRAGD ALDH1A2 CLTB ALDH9A1 ARL1 SLC18A2 RAB38 INPP5F C1orf162 CAPZA1 ATIC AMPD2 AHCYL1 AMT ATP5F1A TACSTD2 ALOX15 LILRA5 ALDH3A2 ACADM CSF3R RDX PLAU
Column: Table2.XLSX-Sheet1-Immature_dendritic_cellna
Caption: Click here for additional data file

Genes (20): S100A9 CCR2 ITGAL CD86 PTGER2 GPSM3 PTGES2 PARVG CXCR4 FERMT3 CD2 ITGAM FCGR3A IL18BP PSAP CD14 FCGR2B IL4R FCGR2A S100A8
Column: Table2.XLSX-Sheet1-MDSCna
Caption: Click here for additional data file

Genes (33): HK3 CD300LB FZD2 FPR1 WNT5B CCL26 HRH1 FES NPL EIF4A1 CCL14 CNR1 CNR2 VNN1 GPR27 GASK1B CRYBB1 CCL23 IGSF6 AIF1 BASP1 FPR2 FRMD4A CCL1 RNASE2 HNMT EIF1 C5AR2 MS4A2 SLC15A3 NME8 FRAT2 CD4
Column: Table2.XLSX-Sheet1-Macrophagena
Caption: Click here for additional data file

Genes (17): PTGS2 FTL SLC6A4 HSPA6 CPM CTSG EGR3 ITGA9 CPA3 FCN1 CMA1 SIGLEC8 ARHGAP15 RNASE3 ADAMTS3 S100A4 PILRA
Column: Table2.XLSX-Sheet1-Mast_cellna
Caption: Click here for additional data file

Genes (20): TMBIM6 CD1D ASGR2 PNPLA6 CFP ATP6V1B2 DAZAP2 ANXA5 CTBS UPK3A MARCKSL1 MBP ASGR1 CFL1 HIVEP2 PQBP1 IKZF1 TEX264 MMP15 ACTG1
Column: Table2.XLSX-Sheet1-Monocytena
Caption: Click here for additional data file

Genes (44): ICAM2 KIR3DL2 CSF2 CNPY4 TREM2 KIR2DS4 SPP1 NFATC2IP TSLP VCAM1 HSPA4 MICB KIR3DL1 ITIH2 KIR2DL3 CNPY3 THBD CD109 KDM4C IL32 CREB1 ADGRE1 CRTC3 KIR2DL1 CLEC1A FOSL1 SLC7A7 LILRB5 CRTC2 UBASH3A LAMP2 SDCBP NCR1 YBX2 HSPB6 KLRG1 FUT4 KIRREL3 CD101 CCDC88A ISM2 KLRC1 BTN2A2 PDPN
Column: Table2.XLSX-Sheet1-Natural_killer_T_cellna
Caption: Click here for additional data file

Genes (33): LST1 FUCA1 BST2 ERBB3 BCL2 DLL4 IGFBP5 FUT5 FN1 F11R LDB3 FCGR1A CDH2 CRTAM CTSZ GBP3 DPYD CYTH1 CSF2RA FZR1 FASLG FGF18 DGKH CDC5L GRB2 KANK2 FSTL1 GLS2 AKT3 CXCL1 CYRIA DAXX AXL
Column: Table2.XLSX-Sheet1-Natural_killer_cellna
Caption: Click here for additional data file

Genes (17): CXCR1 MGAM APOBEC3A CHST15 FFAR2 CXCR2 BTNL8 HAL CREB5 MMP25 MAK STEAP4 CDA INKA2 S100A12 CASP5 TNFRSF10C
Column: Table2.XLSX-Sheet1-Neutrophilna
Caption: Click here for additional data file

Genes (32): SERTAD2 DDX17 RETNLB PHRF1 SEC14L1 KLHL21 GPX1 ITGA2B MSRB1 CD300LF HIGD1A NUCB2 IL3RA RALB TMED2 MAGED1 GABARAP OFD1 EMP3 IDH3A CBX6 FCAR ENG PDIA4 RNF141 IGF1 KRT23 OGT PROK2 SIRPA ABTB1 DAB2
Column: Table2.XLSX-Sheet1-Plasmacytoid_dendritic_cellna
Caption: Click here for additional data file

Genes (20): STAB1 PELO PLEK LRP1 PRSS23 MRC1 MS4A6A MMP12 ITGA4 ST8SIA4 FOXP3 LIPA CD72 CLEC5A MNDA LRRC42 MARCO CCL3L1 L1CAM PTGIR
Column: Table2.XLSX-Sheet1-Regulatory_T_cellna
Caption: Click here for additional data file

Genes (36): RAE1 KIR2DL2 CLEC10A CSF1R CEBPA LGMN CLEC4A RAET1E CLIC3 NCAM1 DPP4 TYRO3 NRP1 CHST12 LRRC32 GPR18 PDCD1LG2 PDCD1 CTSS MC5R SIGLEC7 PRDX1 CD84 ADA2 PDCD6 MICA FGF2 IVNS1ABP BCL6 CD200 CD83 SIGLEC9 NCR2 SYNM CDK5R1 B3GAT1
Column: Table2.XLSX-Sheet1-T_follicular_helper_cellna
Caption: Click here for additional data file

Genes (76): ENC1 STAC FCGR2C FURIN MMD SELE ICAM3 CD70 ALCAM ADAM8 RYR1 CHRM3 GFPT2 SIT1 MDH1 COL5A3 SELP THUMPD2 SAV1 IRF1 SH3KBP1 GREM2 RGS16 METRNL COL23A1 RETREG1 TRAF3IP2 F12 SLC35B3 GPR25 P2RX5 HAVCR1 TLR8 MAN1B1 LTC4S GATM BBS12 SIGLEC10 CD6 EMP1 CD53 CD52 ITGB4 SKAP1 BST1 TRAF1 DAB1 HTR2B CD7 CD68 IGF2 FBXO30 HUNK AHCYL2 DUSP14 IL12A COL4A4 CD48 GAB3 TIGIT CALD1 CFHR3 DLEU7 CD47 TBX21 CD96 CD151 DOC2B CLEC7A TNFRSF1A RCSD1 ZEB2 MOCOS CD59 B3GALNT1 HSD11B1
Column: Table2.XLSX-Sheet1-Type_1_T_helper_cellna
Caption: Click here for additional data file

Genes (27): IL17RC IL17RA CA2 ILDR1 IL17C ADAMTS12 ABCA1 ANK1 C2CD4A IL17F CD40 SH2D6 IL17A TNIP2 DRC2 IL23A ANKRD22 PTGDR2 IL17RE C2CD4B CAMTA1 ABCB1 IFT80 CEACAM3 B3GALT2 CCR9 LONRF3
Column: Table2.XLSX-Sheet1-Type_17_T_helper_cellna
Caption: Click here for additional data file

Genes (29): HELLS EVI5 RNF125 DNAJC12 PLA2G4A RBMS3 PHLDA1 PDE4B IL26 GATA3 CDC25C CENPF TMPRSS3 LAMP3 LAIR2 NRP2 CDC7 CXCR6 DLC1 DHFR BIRC5 GSTA4 DAPK1 DUSP6 RAB27B GNAI1 CSRP2 OSBPL1A ASB2
Column: Table2.XLSX-Sheet1-Type_2_T_helper_cellna
Caption: Click here for additional data file

Genes (173): MS4A6A ARHGAP45 MX1 BIN2 CXCR6 GZMA GZMM NPL CORO1A CCR5 LCK CXCR3 APBB1IP TNFAIP2 PSMB9 LTB IFI35 AOAH EVI2B GIMAP6 ITGAM HCK PILRA LGALS9 VAMP5 LST1 HLA-DPB1 SYK SLAMF6 C1S TBXAS1 APOL1 TLR4 PYCARD PLA2G2D IL18 CA9 UBE2L6 ITGB2 FBP1 SELL CD38 IRF8 NKG7 FGL2 ARHGAP9 GIMAP4 CFD TIPE2 PTPN7 GIMAP7 CTSS BTK PRF1 JAML PTAFR MAP4K1 ALOX5 TMC8 IL2RG HLA-DMB BATF NCF4 TMEM37 CCL5 SECTM1 PARVG HLA-DQA2 IRF1 UCP2 CD37 IL2RB DOCK2 CLEC10A SPI1 VAV1 TBC1D10C HLA-DQA1 ALOX5AP FUCA1 ITGAL TRIM22 LYZ DOK2 TNFSF10 IL10RA VAMP8 LCP2 C1R MPEG1 HCST CD53 IGSF6 CD8A HLA-DMA SERPING1 MNDA FGD3 CD6 LRRC25 CD74 IL32 ARHGAP30 P2RY13 CNN1 HLA-E DENND2D CMKLR1 INPP5D APOL3 SH2D1A KLRB1 S100A9 CASP1 CCL18 ALDH1A1 LAIR1 SLAMF7 GBP4 CTSW ARHGDIB CD5 ABI3 MYO1F APOL6 CTSH CTSZ PSTPIP1 CXCL16 CST7 RAC2 B2M HLA-DRA ADA2 SQOR CD48 SERPINA1 SAMHD1 ACSL5 SLC15A3 CD3E PLEK HLA-DRB1 GZMH RENBP FCN1 GIMAP8 LGALS2 WAS GNA15 S100A8 FYB1 SELPLG CD52 MFNG PLAAT4 LPXN JCHAIN HLA-DPA1 PTPN6 IFIT3 HLA-F CD2 LY86 MYH11 PSMB10 HLA-B HLA-DQB2 CD3D LCP1 HLA-C IFIT2 MARCO
Column: Table3.XLSX-Supplementary_Table_2-id
Caption: Click here for additional data file

Paper: PMC9552825
